Paper: PMC11948637
Source: Rummagene, which extracts columns of genes from supplementary tables. Genes are given as human symbols even where the study used another organism, and not in the table's order.

Column: 12917_2025_Article_4669.nxml-Table_3-Name
Genes (5): MT-ATP6 NDUFB1 MT-CYB MT-CO2 ATP5ME

Column: 12917_2025_4669_MOESM4_ESM.xlsx-CvsB_deg_all-Unnamed_12
Genes (208): SURF2 HSD17B2 PON2 ITGAE MT-ATP6 AZIN2 RTN4RL1 MT-CO2 FOXK2 IFI44 NAT10 DHX34 HSF1 PYCR1 HHEX STEAP1 DPF2 CTHRC1 MRTO4 GRAP2 DCLRE1B MT-ND1 PLPBP POLA2 SLC35A2 PMEPA1 F3 ELOVL1 MT-ND4L MYBBP1A P2RX6 CD68 SIX5 TUBA1B CLIC5 TMC1 E2F7 SAMD14 DKC1 IPO4 PRR5L CREBL2 ACKR4 GPR17 CHRNA9 PFKFB3 ABCA7 TRPC4 TECPR1 GADD45B KIFC1 SIPA1 APIP ADAM28 KIF3C MEAK7 LRRC43 SLC39A10 NUDT7 INMT ALAD MMACHC ARPC5 SF3A2 EFR3A H2BC5 SCARB1 AVPI1 PRTN3 PGK1 ZNRF3 KCP NOC4L NMI HCST DDX31 UNC93B1 DENND6B TTC39C MTSS1 SRM SYS1 SLC1A5 SLCO4A1 RPP21 MYBL2 ARRDC3 BUB1 SNRPA FKBP2 IGFBP7 PIGR TOR4A GALK2 KIF13B SPP1 SPAG5 CRAT PHF19 MAP1A DUSP14 SF3B4 HYAL2 RPS17 MAN1B1 NDUFB1 MCM7 KAT7 MSC VEGFA MYOM1 MYT1 CDT1 OGA SOX9 ENC1 FADS1 WDR4 MT-ND4 JPT2 PLAC9 NTMT1 PPAN TGIF2 INSIG2 NEDD4 PXDN NADK COL7A1 ERICH6 MT-ND5 TPM1 F2 CRB2 HYI TRMT61A JUNB SLC9A7 YARS1 ZFP36L2 PDZK1 F2RL1 RNF25 S100A12 RANGAP1 CD22 SLC25A30 VGF CDCA7 PRCC GPR143 TRHDE MT-CO1 PRELID2 ZFR2 LYRM2 CSKMT HGH1 TNNI2 HJV MT-CYB NUTF2 TUBB CEP72 TXNIP SLC3A2 ZFP64 CHAF1B SLC27A1 WNT11 TCF23 TUBB4B SMURF1 POLD3 CHTF18 NEIL1 CTPS1 SGK2 S100A13 SLC7A5 SLC29A1 GHDC DPP3 ATP5ME THOP1 SLPI ID1 EIF4E3 PLK1 RIT1 NUP93 GPX1 NMD3 VCAM1 CXCL2 MYCL RRP12 LRRC2 CDC20 CEP63 HSD11B1 SMOX DSCC1 G0S2 DHCR7 HNF1B PCYOX1L TOMM7
